Paper: PMC3125357
Gene lists read by software from the paper's tables and supplementary files (Rummagene). Names were converted to human gene symbols, whatever the organism studied; row order is not kept.

Column: 1743-422X-8-257.nxml--Gene_Symbol
Caption: We previously reported that HSV-**1**  Human genes induced by HSV infection of NHEK cells at 9h after infectionU2AF1L1REEP5NARG1KCNQ1OT1FLJ39575IGSF4TNFAPI5RHOT1CROPBCL2L11RBBP6CDKN1CIGF2GADD45BCCNA1PDZK1MAP3K8TXKWNK1GRAPPLCXD1RASD1INASPTAN1NEFMNPTX2H2AFXCBX4ZNF131JAZF1BRD2FOXF2SMAD7ZIC2ATF3KLF3DLX2ING1ID2MSX1ZSCAN4ZNF342INSM1HNRPMSFRS3PABPC1PIAS2HSPA2ABHD5CYP1B1HHEXMFNGTHBDCYP1A1ADRB1SYNJ1HBA1
Genes (55): HHEX ID2 HSPA2 PLCXD1 SPTAN1 ZIC2 CYP1B1 INA SYNJ1 GRAP LUC7L3 CADM1 INSM1 GADD45B CBX4 NAA15 ADRB1 MAP3K8 MSX1 WNK1 TXK H2AX BCL2L11 HBA1 BRD2 SMAD7 ZSCAN4 THBD ING1 API5 CDKN1C ABHD5 KLF3 MFNG ZBTB35 FOXF2 IGF2 PABPC1 JAZF1 ZNF296 REEP5 RASD1 NEFM DLX2 CYP1A1 PDZK1 CCNA1 NPTX2 TNF HNRNPM RBBP6 PIAS2 ATF3 SRSF3 RHOT1
